Paper: PMC9352620
Gene lists read by software from the paper's tables and supplementary files (Rummagene). Names were converted to human gene symbols, whatever the organism studied; row order is not kept.

Column: 204_2022_3333_MOESM2_ESM.doc-1-Gene_Symbol
Caption: Supplementary file 2 (DOC 162 KB)
Genes (63): CYP19A1, CYP11A1, BCL2, GDF9, CCNA2, SYNDIG1, CYP17A1, TAP1, SOD1, ADH1A, CDK4, CD74, OAS2, S100A9, CDKN1A, FGGY, JCHAIN, STAR, LDLR, CAT, RIPOR3, MGLL, LHCGR, MTOR, HSD3B1, STAC, IFIT1, KIT, ALDH3A2, ITGA2, FCGR2B, INHBB, HEPHL1, COL4A6, PTEN, BAX, BCL2L10, HSD17B1, LAMC2, RPS6, LHB, BAD, IRF7, SETD3, HSD17B2, BOK, CASP3, ISG15, C3, TSC1, HK3, PDPK1, B2M, PPARG, IFIT2, CASP8, CCNB1, ATM, CCNE1, MX2, CCND2, HJURP, USP18
